Source: Rummagene, which extracts columns of genes from supplementary tables. Genes are given as human symbols even where the study used another organism, and not in the table's order.

Genes (653): CCT2 BRCA2 SLC11A1 CYBC1 ADAMTS13 MAD1L1 BAX NFKBID NCF2 SLAMF8 GNAI2 C1QBP LIG3 STXBP1 AOC1 BST1 CASP3 IL18 MYC PTPN11 CTC1 GLB1 SMPDL3B ADAM8 PECAM1 KIF3C DNAJC3 RNASE6 LNPEP ABL1 ATP6V0A1 LRRK1 NOTCH2 ARF1 SFRP1 PRNP PHLPP1 ADRB2 DEGS1 SNX10 PIKFYVE LACC1 RAMP2 KIF5B S100A11 DHX36 RNF8 TLR3 CRHR1 HRH2 AIFM2 HK1 LBR PSMD2 LTF SP7 C5 NRAS DHTKD1 DCTN3 RBPJ METTL14 LRP8 XIAP CRHR2 MTUS1 CD163 DDT TIRAP SMPD3 XRCC5 SNRK TTLL1 ICAM2 ATP11A XKR8 KIF2C CD47 CCL8 IST1 MEN1 FLOT2 MFHAS1 GPR171 NUB1 ATP8B4 RNF19B BAIAP2 FBXO38 CDC42EP2 PRKAR1A HLA-DRA CHUK PNP RAMP3 CADM1 CTSC APP FOXP1 AZIN2 N4BP1 PRCP UBE2K RRAS CH25H SPTAN1 SOX12 LTB LIME1 RTKN2 MVP ALPK1 OTUD4 CHI3L1 FNIP1 RAB44 GCH1 TREM1 ASAH1 ATG16L1 DYNLT1 PIK3R2 ALOX5 TNFRSF4 RNF216 PLCG2 GPR68 FLCN MCM3AP MPL PRKCZ DPP4 TLR5 SMPD1 GAS6 CD58 TNFRSF21 GZMB TOMM70 PLD2 POLB TIGIT PTPRQ DBNL KYNU DUSP10 FUCA2 SHLD1 HEXB STXBP3 IKBKG NFATC1 GPBAR1 CTSH PADI2 ICAM1 JARID2 ANKLE1 BRD1 TYRO3 CAMK2D OAS1 NOTCH4 SLAMF1 MTURN PGRMC1 TESPA1 VAMP7 PSME3 KIF4A MELK PKNOX1 CEBPG YY1 SHLD3 APPL2 JAG1 UNC13D ADORA2A RET HMCES ATM SELL HMGB2 SLCO4C1 VAPA SLC8B1 GBP2 PRKCE VPS35L TNFRSF13B LTA4H NFE2L2 PKN2 CD48 CFD AP3B1 GPAM KCNAB2 APRT POLR3B BMX KLRK1 EXOC1 HRAS MAP3K7 TNK2 RORC PLA2G10 TMOD3 SLPI PLSCR1 IRS2 PADI4 GLIPR1 DYNC1LI1 PYGB CTSF C1RL PSMD12 NME1 ST3GAL1 DOK3 NLRP12 FLT3LG CD8A DROSHA LY6D KIF13B NOS2 GCSAM IREB2 OAS2 MSH3 RNF39 DUSP3 ALOX15 CXCR4 PIK3R6 POLR3D AKAP17A LCN2 NLRX1 PRDX1 TRAF3IP2 DHX34 NDRG1 MAVS ALAD MAP2K4 CSF3R SHPK SEC31A PARP3 PAWR IRF3 ARG1 LPCAT1 CYSLTR2 BIRC2 EXOSC3 RHOA PCBP2 PRKCSH RFTN1 RASAL3 IFNAR2 MAN2B1 AP1M1 CPPED1 CCL5 SRP14 UNG DERA CIAPIN1 ACTN1 LRCH1 IDH1 MLEC PUM2 PSMB4 GPR183 IL6R S1PR1 CD226 DNAJB9 TRIM4 CSRP1 RAB14 MAP4K2 GPR55 TRIM32 LYL1 AGER XAF1 JUNB TRPM2 AIF1 CHD7 PLEKHA1 SLC15A2 AGPAT5 TTLL12 ALDOA CCR6 BCL3 FYB1 GAPDH TREM2 GLO1 SRC TYK2 CALCRL ACTR1B MAP2K1 CPNE1 SHFL P2RY12 FCN2 PSMA7 NLRC5 TNFSF13B SRP54 FAXDC2 SEC14L2 TTC7A LY96 C1orf35 TMEM176B ETV2 TNFSF8 PSMA4 ADCY3 SLC15A4 BANK1 HOOK3 ARL8A RAB18 RB1 WWTR1 TNFSF18 CNOT7 SBNO2 ABCA13 ADGRE3 HTRA1 KLF6 PAFAH1B2 TSC1 SOCS3 CALM1 PSMD13 GGT5 PIBF1 SART3 SIRT1 TREX1 ICAM3 MGAM RPS3 FADD HLA-DOB RCAN1 EPAS1 SLC25A38 RIPK3 OSBPL1A CDKN2B DNASE1L1 TNFSF13 LYZ ADORA2B ERAP1 POLR3F MTCH1 TMBIM6 UMODL1 MPEG1 NCOR2 TWSG1 GNPDA1 ADA2 APAF1 CD44 MYD88 SEPSECS IDE CTSZ ADGRE5 TRIM44 EIF2B3 DTX1 MLF1 CANT1 OPTN SLC37A4 CASP9 ACLY PRKDC GIPR STAT5B SCAMP1 TRIM38 CD8B MILR1 MR1 HMOX1 PARP9 E2F1 PTGIR PSMD5 CCR7 SLA2 NCKIPSD RAB43 FLT1 GAA RAB29 NIT2 RHBDF2 CHIT1 STK4 AKIRIN2 NCK1 SEH1L IL10RB BLOC1S6 BMI1 ELF1 CD83 MSRB1 GBP5 CD300LB OLR1 PTBP3 SHLD2 PSMC2 SNX4 HSPA9 POLK BPI FUCA1 KLC2 CLEC7A CASP8 PSEN1 KMT5C RAP2B PLVAP IFIT5 SLC18A1 HRH1 IMPDH1 CYFIP2 IL7 TP73 VPS33A ITGA4 TLR6 CD1D RAB5B TNFSF9 PIK3CD CD1B RAB10 RNF31 ID2 TADA2A CEBPA STX7 PRDM1 COMMD9 FCGR1A TSPAN2 ANXA1 KIF20B TYROBP GCNT1 PTGDR FCRLA PRKAR2A TRIM68 MIF TNFRSF18 PGM2 ARPC1A IL15 MAPK8 C5AR2 NAPRT PTK2 PMS2 CKAP4 SLAMF6 RHAG TOB2 CLEC12B RPS6KA5 ZFPM1 MIA3 RASSF2 LRRC8A MAPK3 DYNLL2 NFAM1 MUL1 KLF13 MFNG HPSE CREB1 MS4A2 PLD1 POLG2 SLC7A11 NRG1 TNFAIP6 BCAR1 P2RX4 SLC9B2 NFATC2 IFT54 ACP3 CDK5RAP3 BATF2 CEBPB SVIP KARS1 KIF3B ILF2 CDC73 DDX3X TMEM63A SNX27 AGL HIF1A AKIRIN1 PRKAR1B C1R SETD2 MYO1C FER SPI1 SLAMF7 CD34 ABCB10 GPX1 RAB37 KAT8 CYLD CLEC12A FABP5 DNAJA3 ADCY4 SH3RF1 GPR39 SPTA1 NCKAP1L STK24 AZI2 IRF1 LYST MAPT PIK3CG PITHD1 GYG1 DYNC1LI2 MLKL SRPK1 CRISPLD2 CCT8 ADARB1 SEC24B PLEK KRAS CRISP3 ARPC5 SEC22B RSAD2 PLAU IL1A GPR25 CLPB CA2 BRK1 PHB2 SLC4A1 ADA VAV1 SSC5D PVRIG HCK VAT1 POLR3C RBM47 NCAPG2 ITGA1 GALNS TTC4 TRIM21 OTUD7B SIRT2 TOLLIP BRAF CTNNBL1 RPSA SPHK1 CCDC134 P4HTM CPNE3 FBXW7 EXOC7 LEPROT MAPKBP1 POLR3H ARNT SCIMP RUNX2 DLL1 CDK2 POLL TUBB2A SLC46A2 MAEA TCTA BATF3 FKBP1B LGMN CAND1 FCER1A CAT CSK ENTPD7 PDE1B SRF WDR5 DIAPH1 COTL1 TCN1 DYSF ARHGEF7 QSOX1 STAB1 RAB27A PSTPIP1 TAB1 LFNG XBP1 NOD2 CCL3L1 LGALS1 KLRD1 CCL4 CD24
Column: Table1.xlsx-Hoja1-Unnamed_2

Genes (733): NRAS SVIP MLF1 LILRA6 CD83 MFHAS1 GLB1 ADA2 NOTCH4 FYB1 ANKLE1 PNP DDTL GOLPH3 KRAS CADM1 TMOD3 LACC1 SLAMF6 CDC73 RBPJ FLCN FADD LGALS1 CMTM3 SRPK1 PECAM1 PLEKHA1 ADCY3 RAMP3 TUBB2A HIF1A H4C8 ARF1 TCN1 NCAPG2 JARID2 RAB44 PAFAH1B2 CD8B2 ICAM1 AGL RUNX2 STBD1 TLR3 PSMD12 MAEA PKN2 OAS1 PLAU APP RAB10 LGALS7B PRKAR1A NCF2 AP3B1 MGAM DCTN3 CEBPG SSC5D COTL1 XIAP MELK HLA-DQB1 C1orf35 FBXW7 KLRC2 SIRPA CASP8 CD59 TTC7A MIF HSPA9 SLC11A1 PRKAR2A JAG1 AIFM2 RAMP2 TCTA STX7 LRP8 H2BC21 PSMA4 MAVS MTCH1 TTC4 NOD2 FCER1A IDE SEC24B TYRO3 PSMD13 STK4 SPHK1 NOS2 VAV3 PRDM1 MSH3 PTGDR CD163 FER S100B RORC CCT2 FKBP1B CD47 CLEC12B MUL1 GPR55 XBP1 HLA-DMB TTLL1 EPAS1 TRIM4 ABCB10 TMEM176B TRIM38 RNF216 P2RX4 AGPAT5 BAIAP2 AKIRIN1 TYROBP IMPDH1 TREML2 NFATC1 AP1M1 IFIT5 CAND1 H3C2 KIF3C CANT1 C5 QSOX1 IFITM2 MAPK3 PAWR TNK2 TLR5 CCL18 TNFSF18 P4HTM DHX36 FNIP1 TBKBP1 TMBIM6 PVRIG RNF31 DSPP GON4L GPR39 TLR6 SLC15A4 CDKN2B PADI4 CD33 RAB18 TRIM32 FUCA1 UBE2K ADRB2 BATF3 CHI3L1 RCAN1 BRK1 CCDC134 PYGB ABCA13 RAB43 S100A13 TESPA1 HMCES PDE1B CD300LB MEN1 STK24 CALCRL KLF13 FKBP1A POLR3B ADARB1 DNAJC3 XRCC5 LFNG ASAH1 BST1 ID2 H3C3 CD24 PRKCSH ARHGEF7 IL18BP KLRC1 MAD1L1 DBNL ICAM3 GPR68 EIF2B3 RAP2B GBP2 CD300LF NCK1 LRRK1 ADCY4 GGT5 DOK3 LTB CASP3 ANXA1 OPTN ENTPD7 TREM1 MILR1 SOX12 OTUD7B TYK2 NFKBID KIF3B PGM2 CHUK SOCS3 H3C6 BCAR1 SLAMF7 PLD2 CCL3 CLEC4E CRHR1 CYFIP2 VAMP3 RNF8 PSEN1 MUC19 DTX1 ARPC5 PTBP3 SLC9B2 IL15 LTA4H BMI1 PLD1 POLR3H PSMB4 NAPRT GLO1 C1R ZAP70 SLPI GPX1 CCL24 LILRA4 APOL1 TNFRSF13B RIPK3 FBXO38 FCGR2B LRCH1 LNPEP SEC22B SFRP1 FABP5 KAT8 SIRPB1 ARNT LTF SH3RF1 HOOK3 MFNG VAMP7 PCBP2 CIAPIN1 CASP9 ATM PSMC2 CD36 DLL1 NCKIPSD ADGRE3 KLC2 TNFSF8 YY1 CDK5RAP3 DIAPH1 ACTR1B CFD SNRK TRAF3IP2 ABL1 DHX34 SPTA1 E2F1 BATF2 IREB2 RPS3 TNFAIP6 AIF1 APAF1 TSC1 DYNC1LI2 RNASET2 ADAMTS13 TREM2 DUSP10 TMEM63A LY96 KIF13B CLEC12A C5AR2 IRS2 POLL GAPDH MICB ACLY SIGLEC9 FOXP1 IRF1 FCGR1A PSME3 H3C7 PRNP CD300A SLC37A4 CCR6 SRC DYNLL2 OAS2 PSTPIP1 SHPK ZFPM1 RAB29 NIT2 FCRLA KARS1 CPNE3 PPIE SRF PRCP HMOX1 SRP14 SIRT2 CD1D CD1B BIRC2 PLVAP ADAM8 CEBPB OLR1 POLK SNX4 CHD7 MAP2K1 PITHD1 NCOR2 KIF4A PUM2 HLA-DRA CDK2 PLCG2 SLA2 ATP11A DDX3X TSPAN2 ADGRE5 POLB SELL FLT1 GPHRB JUNB KLF6 MYO1C POLR3C GLIPR1 TMBIM1 ARG1 LRRC8A FAXDC2 SCIMP LGALS7 LILRB3 HRH2 RNASE6 RNF19B UMODL1 CCT8 SEPSECS BLOC1S6 CSRP1 PSMD5 SIGLEC14 UNC13D PGRMC1 GPR171 IL7 SBNO2 CCL5 IL6R DDT IDH1 RAB5B CYLD SLC4A1 PRKAR1B PMS2 DEGS1 MPEG1 SMPDL3B NLRC5 PTK2 GCH1 CD58 SLAMF1 IRF3 CD8B BPI WWTR1 CREB1 PIK3R2 CH25H CPPED1 RB1 TREX1 SART3 CD300H CTSC POLR3F FLOT2 BCL3 RASAL3 DYNLT1 SNX10 PARP3 HCK NOTCH2 SLC25A38 MAPKBP1 ETV2 LILRA5 ALAD HEXB ALOX5 CD226 LPCAT1 S1PR1 HK1 STXBP3 EXOC7 SLC46A2 SEH1L RAB14 CEBPA CDC42EP2 SEC31A PKNOX1 GIPR POLR3D GPBAR1 CRISP3 LBR TWSG1 GPAM ICAM2 SNX27 CTSF GPHRA ALDOA ILF2 TOB2 CXCR4 SMPD3 NLRX1 SCAMP1 EDN3 RAB27A TRPM2 CCL23 SLAMF8 CAMK2D TTLL12 TADA2A ADORA2B FUCA2 HLA-DOB ADGRE2 CAT BRCA2 DHTKD1 XAF1 POLG2 NDRG1 TOLLIP CD48 PTPRQ CA2 RHOG ADORA2A BAX LIG3 ATP6V0A1 RPS6KA5 VAV1 GAA DPP4 NLRP12 SLC7A11 STAB2 GCSAM FCN2 DROSHA SEC14L2 YY1AP1 PRKCZ MAP2K4 SLC8B1 AGER MTUS1 SDC4 MCM3AP PIKFYVE HPSE CPNE1 CD34 NFATC2 ITGA4 PHB2 IL10RB GALNS STAB1 CNOT7 SIGLEC5 PLEK PIK3R6 MYD88 TNFRSF21 LIME1 BRAF CLEC4D PLSCR1 SETD2 HGSNAT GBP5 IFITM3 H3C4 KIF20B RFTN1 ADA CCR7 CKAP4 RNF39 TRIM21 ROGDI SLC18A1 GNPDA1 PSMA7 RHOA SIRT1 SHLD2 SHLD1 EXOC1 PLA2G10 STAT5B PADI2 IFT54 CYRIB VPS35L CHIT1 TIRAP H3C8 CLEC7A FLT3LG TAB1 KAT6A KLRD1 CSF3R P2RY12 N4BP1 AZI2 LY6D NFE2L2 CCL15 GNAI2 NRG1 STXBP1 SHFL PRKCE CCL8 MLEC CSK CTC1 UNG MICA TP73 VPS33A S100A11 GBP6 CXCL16 PTPN11 AZIN2 ERAP1 CXCR2 KLRK1 FCGR2A KIF2C CLEC4A TNFSF13B CRISPLD2 CD46 COMMD9 ATG16L1 WFDC12 IFNAR2 CTNNBL1 KIF5B TNFSF9 DERA SP7 TOMM70 ATP8B4 HRAS IKBKG MIA3 C1RL CRHR2 PIK3CG DNASE1L1 ACP3 SMPD1 PARP9 NCKAP1L TNFRSF18 DNAJA3 CTSH EXOSC3 BMX C1QBP RTKN2 TNFSF13 MLKL NME1 PSMD2 MAPT SPI1 IFITM1 KCNAB2 SIRPG NUB1 LGMN SHLD3 MTURN LEPROT HTRA1 RHAG MAPK8 LCN2 HLA-DQB2 RSAD2 VAT1 GPR25 CD8A GZMB ST3GAL1 CLPB MSRB1 RHBDF2 AKIRIN2 IST1 KMT5C PIK3CD CD44 XKR8 RBM47 SPTAN1 ARL8A BANK1 GYG1 PIBF1 KYNU HMGB2 OSBPL1A RRAS HRH1 TNFRSF4 WDR5 ALPK1 CTSZ ALOX15 TRIM44 APRT GCNT1 MPL MAN2B1 AKAP17A CYBC1 MAP3K7 GPR183 VAPA SRP54 OTUD4 PHLPP1 RET TIGIT MVP ARPC1A RAB37 ACTN1 LYZ SLC15A2 RASSF2 NFAM1 TRIM68 DNAJB9 DYSF AOC1 PRKDC IL1A LYST IL18 SLCO4C1 PTGIR APPL2 DUSP3 DYNC1LI1 BRD1 ELF1 MS4A2 REST PRDX1 LYL1 MR1 MAP4K2 METTL14 GAS6 ITGA1 MYC
Column: Table1.xlsx-Hoja1-Unnamed_3

Genes (403): MAEA BLOC1S6 C5AR2 MTUS1 TOMM70 PRCP AKIRIN1 LY96 GCNT1 OPTN LFNG COTL1 PTK2 TREM2 CHIT1 RAMP2 PVRIG NME1 PKN2 HRH1 MAPK8 CALM1 EIF2B3 PIK3CG PLVAP ALOX5 ARF1 GALNS TRIM21 RASAL3 KIF5B PRNP KMT5C MFHAS1 APRT DIAPH1 TOB2 TIGIT ALPK1 CLPB CTSC CD58 MAVS TNFSF13B BRK1 ETV2 XRCC5 SEC14L2 SLAMF6 RBPJ PIK3R2 HMGB2 ENTPD7 ABCA13 BPI CTNNBL1 ADA2 ALOX15 RRAS PIBF1 HPSE QSOX1 NFKBID ARL8A KIF13B PSME3 ABL1 STXBP1 TUBB2A GCSAM JAG1 CD83 MIA3 CYSLTR2 PYGB IFNAR2 ALAD GPR55 STX7 METTL14 SFRP1 MYO1C DYNLT1 TRIM4 SART3 BAIAP2 CD34 TREX1 DCTN3 ADAMTS13 ADCY4 CRHR1 KAT8 MSH3 POLB IFT54 SPTA1 PIK3R6 NRAS TRIM38 ASAH1 TIRAP GPAM CSK ADCY3 TNFSF8 CRHR2 TRPM2 HEXB RAB29 SPTAN1 SLC8B1 HLA-DOB MAPK3 PLAU EXOC7 RNF216 RET TNFRSF21 GLIPR1 SH3RF1 C1RL RUNX2 SNX4 SLC9B2 FER KIF3C RNASE6 SLPI RNF8 TNFRSF18 ACTR1B GIPR UBE2K CPNE1 LRCH1 CYBC1 LIME1 ADARB1 LNPEP TCTA RNF39 ANKLE1 LY6D POLR3C KLC2 RAB5B LRP8 ERAP1 MAP3K7 KIF2C SRP14 S100A11 PRDX1 RHOA TNFRSF4 CYLD TSPAN2 RAB44 SLCO4C1 ACP3 OAS2 PSMD5 EPAS1 ARNT COMMD9 TNK2 TYRO3 HRAS HTRA1 SLC37A4 SOX12 FLOT2 SMPD1 SETD2 VPS35L FCRLA CDK2 STAB1 FUCA1 TTC4 CASP9 IDE CLEC12A DYNC1LI1 NOS2 MFNG FBXO38 SEC24B CA2 CTSH LPCAT1 ATG16L1 TESPA1 SEC31A CCL8 C1R FLCN TP73 MAPT SLC15A2 CD300LB NUB1 LBR CHI3L1 CPPED1 PLD1 TAB1 MTCH1 SIRT2 RAB37 PSMC2 STK24 APPL2 SLA2 CPNE3 ALDOA SRF SHLD1 CRISP3 SP7 MS4A2 CCL3L1 ATP11A SNRK BANK1 SLC15A4 TADA2A CADM1 TRIM68 PRKDC PTBP3 CAT GLB1 BST1 P4HTM KCNAB2 GPX1 PNP PKNOX1 OLR1 PRKCZ RASSF2 HMCES HOOK3 CCDC134 TOLLIP MPL SEH1L POLR3D MGAM SLC4A1 GPR171 APAF1 CD48 FCER1A ARHGEF7 P2RY12 CCL5 FUCA2 DYNLL2 C1QBP WDR5 GPR39 NCKAP1L LRRC8A MUL1 OAS1 CDK5RAP3 HRH2 LACC1 PITHD1 FOXP1 CCL4 RAB43 PAWR SEPSECS PECAM1 AIFM2 PDE1B TTLL1 MR1 IDH1 CLEC7A SLC18A1 PSMA4 SHLD2 YY1 POLR3F PADI2 LEPROT TRAF3IP2 GBP5 FLT3LG GCH1 KLRD1 SLC25A38 FABP5 P2RX4 ST3GAL1 NCKIPSD TLR5 BRCA2 FLT1 IL15 HK1 KYNU SLAMF1 RCAN1 MAP4K2 DUSP10 CD1D SLAMF8 OSBPL1A IRF3 SMPD3 POLR3H RHAG MPEG1 CHD7 ABCB10 LGALS1 CTC1 CD1B TLR6 FCGR1A GAA TMEM176B AGL NLRC5 FKBP1B EXOC1 AP3B1 ICAM2 CIAPIN1 CKAP4 CTSF SCAMP1 DNAJB9 MAD1L1 DLL1 RPS3 NIT2 TCN1 MILR1 TNFRSF13B C1orf35 CAMK2D IMPDH1 KIF3B GLO1 GNPDA1 IREB2 DEGS1 DERA DHTKD1 CASP3 SLAMF7 GAS6 RAB18 CLEC12B ICAM1 NAPRT ELF1 ADORA2B SEC22B PSMD12 TSC1 NOTCH4 LYST RAMP3 ATM DYNC1LI2 GZMB GYG1 BMI1 FAXDC2 AZI2 AOC1 POLR3B PMS2 CSRP1 RPS6KA5 PHLPP1 SHPK SLC46A2 RAP2B UMODL1 PSMD2 DROSHA UNC13D APP SSC5D MTURN STXBP3 AGER MAP2K4 FADD TRIM44 DTX1 PLA2G10 BRD1 ADAM8
Column: Table1.xlsx-Hoja1-Unnamed_7

Genes (467): KIF3B PAWR PRCP TNFRSF21 MAEA TESPA1 RPS6KA5 PPIE IDH1 SPTA1 GPX1 LY6D PKNOX1 MICA SEPSECS ARF1 TRIM38 PTK2 C1QBP TCN1 LGALS1 KCNAB2 TTLL1 PSMD12 SEC14L2 NUB1 UMODL1 AGL AZI2 STXBP3 GYG1 HGSNAT PSMA4 GLB1 FLCN KLRC2 SLC9B2 HLA-DQB1 ALOX5 TOB2 NOS2 CTSC ALPK1 RNASE6 POLR3H HMCES SH3RF1 TSPAN2 CA2 CD33 SIRT2 AKIRIN1 ALAD POLR3F CHIT1 CKAP4 SLC4A1 HLA-DOB CRHR1 RAP2B STX7 OAS1 LRRC8A GPR171 POLR3B LYST LFNG CTSH PRDX1 CLEC4D ADCY3 ADCY4 PVRIG VPS35L SHPK BST1 SLC25A38 OSBPL1A IFNAR2 H4C8 SIGLEC9 ICAM1 HRH2 TRIM4 NCKIPSD BANK1 FCRLA UNC13D MFHAS1 FCGR1A RASAL3 TREX1 P2RX4 HLA-DQB2 POLB CASP9 TREM2 PECAM1 ADAM8 CD83 CASP3 FOXP1 RAB44 DSPP MTCH1 SP7 RPS3 GPHRB BAIAP2 TREML2 WDR5 CD1D PIK3R6 SMPD1 COMMD9 MAPK8 PSMC2 SRP14 CD36 CD34 LIME1 IDE H2BC21 RAMP3 APPL2 KYNU S100A13 LILRB3 PKN2 MAPT SEC31A ARHGEF7 H3C2 TLR5 MAP4K2 TRIM68 KIF2C MPL GPHRA SSC5D MUC19 SLA2 ST3GAL1 TRIM21 HMGB2 GLIPR1 PIBF1 POLR3D SLAMF8 S100A11 NAPRT CSK P2RY12 TBKBP1 NCKAP1L CCL5 CCL3 CHI3L1 BRCA2 TNFRSF18 ASAH1 PYGB MS4A2 C1RL ALDOA LRCH1 ARL8A APRT DYNC1LI1 RBPJ ELF1 LRP8 NLRC5 SPTAN1 SLC15A2 QSOX1 CLEC12A MGAM MSH3 CRHR2 SCAMP1 CPNE1 MTURN SEC24B MTUS1 DIAPH1 ADA2 GLO1 CLEC4A SLC18A1 H3C3 CDK5RAP3 ADGRE2 ARNT LACC1 SOX12 ERAP1 CD59 PIK3R2 CTNNBL1 RASSF2 SLC46A2 CD300A PSMD5 FUCA2 STAB2 DUSP10 TIRAP CCL8 LILRA4 ACTR1B H3C7 H3C8 CRISP3 SLCO4C1 TNK2 MAPK3 HRH1 CTSF PRKCZ SFRP1 IFITM2 CMTM3 FKBP1A MFNG TOLLIP DERA ADORA2B MAD1L1 OAS2 SIRPG SIRPA GALNS CSRP1 WFDC12 VAV3 KLRC1 IREB2 BMI1 ATP11A H3C4 KIF13B HTRA1 MR1 ATM NOTCH4 TRIM44 RNF39 EPAS1 MUL1 HOOK3 ABL1 GBP6 ICAM2 CLEC7A IL15 BRD1 SLC15A4 SHLD2 FLT3LG CAT DYNLL2 SART3 KMT5C ANKLE1 DNAJB9 SLAMF6 TLR6 PLAU ALOX15 PTBP3 EXOC7 TYRO3 ADARB1 MIA3 CTC1 CD46 GCNT1 RAMP2 MPEG1 HEXB NIT2 FUCA1 SLC37A4 CCL15 STAB1 CPNE3 ABCA13 BLOC1S6 PRKDC DLL1 LY96 TNFSF8 OPTN AIFM2 CLEC12B SNRK CD58 BPI GAA GAS6 FAXDC2 IFITM1 HRAS DEGS1 FLOT2 PRNP LEPROT TIGIT CCL24 SLAMF7 GCSAM GPR39 SNX4 SIRPB1 GZMB SETD2 TOMM70 RAB29 FLT1 CLEC4E LGALS7B AOC1 RHAG PMS2 LBR MAP3K7 TP73 CYBC1 KLC2 SHLD1 GPAM AGER FCER1A IFITM3 NRAS OLR1 GBP2 NFKBID CXCL16 TRAF3IP2 IFT54 PLA2G10 GNPDA1 PNP RRAS RAB43 JAG1 ABCB10 CLPB IMPDH1 TNFSF13B RAB5B C1R GCH1 TUBB2A TRPM2 FABP5 TADA2A GBP5 TTC4 RCAN1 CD300LB LNPEP FBXO38 CAMK2D ZAP70 EXOC1 PHLPP1 ATG16L1 MICB DHTKD1 DYNLT1 PITHD1 RET FADD CYLD SLPI RAB37 EIF2B3 TSC1 RNF216 TCTA KLRD1 SMPD3 PLD1 ETV2 APOL1 FER DCTN3 LGALS7 SLC8B1 CIAPIN1 UBE2K C1orf35 GOLPH3 PDE1B HPSE MAVS COTL1 MYO1C RNF8 ADAMTS13 DROSHA TNFRSF4 KAT8 PADI2 SEC22B CCL23 KAT6A STBD1 AP3B1 TAB1 IRF3 DYNC1LI2 CD1B MILR1 BRK1 P4HTM PSME3 SLAMF1 APP H3C6 YY1 SDC4 SEH1L CADM1 IL18BP SRF FKBP1B ROGDI PLVAP LILRA6 CHD7 KIF5B CD48 CDK2 METTL14 LILRA5 CPPED1 DTX1 PSMD2 STK24 PIK3CG POLR3C LPCAT1 TMEM176B GIPR APAF1 CD300H NME1 RHOA RAB18 CCDC134 HK1 C5AR2 ENTPD7 GPR55 KIF3C ACP3 XRCC5 STXBP1 RUNX2 CD300LF CCL18 TNFRSF13B MAP2K4
Column: Table1.xlsx-Hoja1-Unnamed_8

Genes (54): HCFC1 NSUN2 CRP YWHAE TOMM40 PFKFB1 MCOLN1 CD4 RNPS1 PSMA7 PMCH ILF2 FADS3 ZFC3H1 ERGIC1 ARHGEF10 SNRPB UNG CSTF2 JPT2 SMCR8 CDC73 IPO5 PRPF19 PHC2 PTBP1 MTHFD1 ATXN7L3B EFTUD2 CAND1 CCDC34 RMDN1 SNRNP200 PHB2 ENOX2 LMNB2 ST14 SF3B3 RCC2 EIF4H HDGF MORF4L2 EIF4G2 SMARCD2 DHCR24 CD8A XPO5 CAPRIN1 TUT1 PDHA1 TTLL12 MARS1 RFC2 WDR5
Column: Table3.xlsx-SSC2-PCIT_results

Genes (120): STK40 FUT1 LRRC4B DENND5A IRF3 MIDN ADGRE5 CD37 KCNK6 TTYH1 NFAM1 SULT1A3 ZNF613 SBNO2 CD8A MSRB1 CD47 VASP CMIP SLC39A1 MCL1 MYD88 SOCS3 C5AR2 IRGQ ZNF569 PIH1D1 RBM47 PRXL2B OPA3 NFKBIE NCLN CDS1 KDM7A ZNF550 ALPK1 SPI1 CFD OSBPL2 RNF13 GRK2 TREM1 RHBDF2 NOTCH2 CIC SPHK1 ICAM3 DEDD2 NFKBID RP2 TP73 UBE2D1 ARID3A UNC13D ZNF829 BCAT2 JUNB CD48 TBCB ELL PLPPR2 FGGY NADK SNX10 ALDH1L1 NUMB IGSF6 PANK4 ZNF471 STAT5B VAV1 ACSL1 SLC6A9 CRP BNIP5 ACD CSF3R ATP8B4 CEBPB TNFRSF18 IL10RB LONRF1 CEP104 RNF24 RDH13 DBN1 RNF19B PLEKHN1 OS9 PGAP3 JAK2 SSC5D LONRF3 CD4 P4HA1 MED25 FBXO17 PMCH TMBIM6 PLEK C1RL CRISPLD2 PARP12 BCL3 KSR1 NOD2 MCTP2 HMOX1 B4GALT5 FOSL2 HCK TNFSF9 PSTPIP2 TMEM70 DOK3 EXOSC5 TRAF7 VRK3 FNIP1 PXN
Column: Table3.xlsx-SSC6-B

Genes (55): GATA2 IRF4 ETS1 EGR3 MITF EOMES CREB3L4 IRF8 ELF4 KLF4 FOS MEF2C CEBPG ELF1 IRF7 ELF2 RORA SOX4 ZEB1 SP3 MYB RORC NKX2-3 RARA BATF3 FLI1 TCF3 FOXL1 HIF1A KLF13 ZNF675 FOXC1 TBX21 FOXP3 IRF9 IRF2 JUN GLI3 RUNX3 GABPA CREB3 MYC XBP1 SOX13 KLF10 FOXP1 IRF3 GATA6 ZBTB7A TFE3 KLF2 PPARG ZBTB7B ZNF16 NR1D1
Column: Table4.xlsx-Hoja1-Unnamed_3

Paper: PMC12177557
